Paper: PMC11717053
Gene lists read by software from the paper's tables and supplementary files (Rummagene). Names were converted to human gene symbols, whatever the organism studied; row order is not kept.

Column: TCA-16-e15517-s007.xlsx-Identified_proteins-Gene_name
Genes (667): A1BG, A2M, ABCB9, ABI3BP, ACAN, ACE, ACLY, ACSL4, ACTB, ACTBL2, ACTG2, ACTN4, ADAM10, ADAMTS13, ADAMTSL1, ADGRF5, ADGRG6, ADIPOQ, AFG3L2, AFM, AGR3, AGT, AHSG, AHSP, AKAP13, ALAD, ALB, ALDH16A1, ALDOA, AMBP, ANGPTL6, ANO9, ANPEP, ANTXR2, ANXA1, ANXA6, AP1B1, APCS, APLP1, APMAP, APOA1, APOA2, APOA4, APOA5, APOB, APOC1, APOC3, APOC4, APOD, APOE, APOF, APOH, APOL1, APOL2, APOM, APP, AQP1, ARG1, ARHGAP1, ARHGDIA, ARHGDIB, ARRDC1, ATIC, ATP1A1, ATP5F1B, ATP6V0A1, ATP6V0C, ATP6V0D1, ATP6V1A, ATRN, AZGP1, B2M, BABAM1, BAIAP2, BAIAP2L1, BANF1, BCAM, BCHE, BLMH, BLVRB, BPHL, BPIFB1, BSG, BTD, C16orf54, C1QA, C1QB, C1QC, C1R, C1RL, C1S, C1orf56, C3, C4A, C4BPA, C4BPB, C4B_2, C5, C6, C7, C8A, C8B, C9, CA1, CA4, CALML3, CALML5, CAMP, CAP1, CAPNS1, CAPZA1, CASP14, CAST, CAT, CAVIN2, CCDC22, CCIN, CCT3, CD109, CD14, CD151, CD248, CD34, CD36, CD37, CD44, CD47, CD55, CD59, CD5L, CD81, CD9, CD99, CDA, CDC42, CDC5L, CDH1, CDH5, CDHR2, CDSN, CES1, CETP, CFB, CFH, CFHR1, CFHR4, CFHR5, CFI, CFL1, CFL2, CFP, CHL1, CIB1, CIT, CKMT1A, CLC, CLCA1, CLCN3, CLDN5, CLIC1, CLIP1, CLTC, CLU, CNDP1, COG3, COL18A1, COL1A1, COL1A2, COL28A1, COL2A1, COL3A1, COL4A1, COL4A2, COL6A1, COL6A2, COL6A3, COLEC10, COLEC11, COMP, COPB1, CORO1A, CP, CPA4, CPN1, CPN2, CPNE8, CPS1, CRP, CRTAC1, CSE1L, CST3, CST4, CSTA, CTSB, CYBRD1, CYFIP2, CYSTM1, DBH, DCD, DEF6, DEFA1, DERA, DPP4, DPP9, DPYD, DSC1, DSC3, DSG1, DSP, DYNC1H1, ECE1, ECM1, EEF1A2, EEF2, EFEMP1, EHD1, EIF5A, ENG, ENO1, EPHX2, ERCC6L, EXTL2, EZR, F11, F11R, F12, F13A1, F13B, F2, F5, F9, FABP4, FABP5, FADD, FAM151A, FAT1, FBLN1, FBN1, FCER1G, FCGBP, FCGR3A, FCN1, FCN2, FCN3, FERMT3, FETUB, FGA, FGB, FGFBP2, FGG, FGL1, FKBP1A, FLG, FLG2, FLNA, FLNC, FLOT1, FLOT2, FN1, FOLR2, GALC, GANAB, GAPDH, GC, GDI2, GGCT, GGH, GGT1, GIGYF2, GIT1, GLIPR2, GLRX, GM2A, GMPR, GNAI2, GNB1, GNG5, GOLGA8G, GOLM1, GP1BA, GP1BB, GPLD1, GPRC5C, GPX3, GRB2, GRN, GSN, GSTO1, GYPC, H1-3, H2AC20, H2BC18, H3-3A, H4C1, HABP2, HBA1, HBB, HBD, HBG1, HEG1, HGFAC, HLA-A, HLA-B, HLA-C, HLA-DQA1, HLA-DRB1, HLCS, HMCN1, HMCN2, HNRNPA2B1, HP, HPR, HPX, HRG, HRNR, HSP90AB1, HSP90B1, HSPA1B, HSPA2, HSPA5, HSPA8, HSPB1, HSPG2, ICAM1, ICAM3, IDH1, IGFALS, IGLL1, IGLL5, INHBC, INHBE, IPO5, IQGAP1, ITGA1, ITGA2, ITGA2B, ITGA4, ITGA6, ITGAM, ITGB1, ITGB2, ITGB3, ITIH1, ITIH2, ITIH3, ITIH4, ITLN1, IVL, JCHAIN, JUP, KANK2, KCTD12, KIF2A, KLKB1, KNG1, KPLCE, KPNB1, KPRP, KRT1, KRT10, KRT13, KRT14, KRT15, KRT16, KRT17, KRT18, KRT2, KRT4, KRT5, KRT6A, KRT6B, KRT6C, KRT7, KRT73, KRT75, KRT77, KRT78, KRT80, KRT86, KRT9, LAMA1, LAMA2, LAMB1, LAMB2, LAMC1, LAMP1, LAMP2, LAMTOR1, LBP, LCAT, LCE3D, LCK, LCN1, LCN2, LCP1, LDHA, LDHB, LGALS1, LGALS3BP, LGALS7, LIMS1, LMAN2, LMNB1, LMO7, LPA, LPL, LRG1, LRP1, LTBP1, LYPD3, LYZ, MAP3K21, MARCO, MASP1, MASP2, MBL2, MBP, MEGF8, MEGF9, MFAP4, MFGE8, MIEN1, MME, MMRN1, MPIG6B, MRPS34, MSN, MST1, MT1G, MTHFD1, MTTP, MUC1, MUC16, MUC2, MUC5AC, MUC5B, MUC6, MYH11, MYH4, MYH7, MYH8, MYH9, MYL6, MYO6, NAPA, NBPF26, NCAM1, NCDN, NHERF1, NHERF2, NID1, NME3, NOTCH3, NPEPPS, NPTX1, NUCB1, NUDC, NUDCD3, OAF, OIT3, ORM1, ORM2, OXR1, P4HB, PACSIN2, PAICS, PARK7, PARVB, PCBP1, PCSK9, PCYOX1, PDCD6, PDCD6IP, PEBP1, PECAM1, PF4, PFKL, PFN1, PGK1, PGLYRP2, PI16, PIGR, PIGS, PIP, PKHD1L1, PKM, PKP1, PLA2G7, PLCH1, PLG, PLTP, PLXDC1, PLXDC2, PNPLA8, PODXL, POF1B, PON1, PON3, PPBP, PPIA, PPP1R12B, PRDX1, PRDX2, PRDX6, PRG4, PRKCSH, PROS1, PRPF8, PRPS1, PRSS1, PSAP, PSMA3, PSMA4, PSMB1, PSMB6, PSMD10, PSPH, PTPN1, PTPRB, PTPRC, PTPRCAP, PTPRG, PTPRJ, PTPRZ1, PYGB, PZP, RAB10, RAB14, RAB3D, RAB7A, RAB8B, RAC3, RACK1, RALB, RAP1B, RAP2A, RBP4, RDX, RELN, RHOC, RHOG, RIF1, RP2, RPS14, RPS27A, RSU1, S100A16, S100A4, S100A6, S100A7, S100A8, S100A9, SAA1, SAA2-SAA4, SACS, SARM1, SBSN, SCGB2A2, SDCBP, SDF4, SELENOP, SELPLG, SERPINA1, SERPINA10, SERPINA12, SERPINA3, SERPINA4, SERPINA6, SERPINB12, SERPINB4, SERPINC1, SERPIND1, SERPINF2, SERPING1, SFN, SFTPA1, SFTPD, SHBG, SHROOM3, SIX5, SLC25A6, SLC29A1, SLC2A1, SLC2A2, SLC2A3, SLC44A2, SLC4A1, SLC7A5, SLURP2, SMR3B, SOD1, SOD3, SORT1, SP100, SPARCL1, SPN, SPP2, SPTBN2, SPTBN4, SRGN, SSC5D, ST8SIA4, STARD9, STAU1, STEAP3, STIP1, STOM, STX7, SVEP1, SWAP70, TAGLN2, TARS2, TASOR, TDG, TF, TFF3, TFG, TFRC, TGFBI, TGM1, TGM3, THBS1, THBS4, TLN1, TMBIM1, TMSB4X, TNC, TNN, TNXB, TPI1, TPM3, TRIM58, TSG101, TSPAN14, TSPAN33, TTN, TTR, TUBA1C, TUBA4A, TUBB, TUBB1, TXN, UBR4, UGGT1, UGP2, USP17L17, VAMP1, VAMP8, VAT1, VCAM1, VCAN, VCL, VCP, VIM, VTN, VWA5A, VWF, WDR1, WDR75, YWHAB, YWHAE, YWHAG, YWHAH, YWHAZ, ZDHHC20, ZNF511-PRAP1, ZNF827

Column: TCA-16-e15517-s008.xlsx-DEPs-Gene_name; TCA-16-e15517-s011.xlsx-Regulated_list-Gene_name
Genes (69): A2M, ABI3BP, APOF, APOL2, ATP1A1, ATRN, BABAM1, BCAM, BCHE, C4A, C8B, CD44, CD59, CD5L, CFI, CLTC, COL6A1, COPB1, DYNC1H1, ERCC6L, FADD, FBN1, FCN3, FGL1, FN1, GGT1, GPLD1, GPX3, H4C1, HBD, HSPA2, ICAM3, ITGA2, KRT1, KRT10, KRT2, KRT6A, KRT9, LAMA1, LGALS3BP, LMO7, LRP1, MUC1, MUC5B, OAF, PGLYRP2, PLA2G7, PPBP, PTPRB, PTPRG, RAB14, S100A9, SBSN, SERPIND1, SIX5, SLC2A1, SLC2A2, SPN, STARD9, STAU1, TF, TFRC, TLN1, TUBA4A, TUBB1, VCL, VWA5A, WDR75, ZNF827

Column: TCA-16-e15517-s003.xlsx-Regulated_list-Gene_name; TCA-16-e15517-s006.xlsx-all_GO2Protein-Gene_name
Genes (64): A2M, APOF, APOL2, ATP1A1, ATRN, BABAM1, BCAM, BCHE, C4A, C8B, CD44, CD59, CD5L, CFI, CLTC, COL6A1, COPB1, DYNC1H1, ERCC6L, FADD, FBN1, FCN3, FGL1, FN1, GGT1, GPLD1, GPX3, HBD, HSPA2, ICAM3, ITGA2, KRT1, KRT10, KRT2, KRT6A, LAMA1, LGALS3BP, LMO7, LRP1, MUC1, MUC5B, PGLYRP2, PLA2G7, PPBP, PTPRB, PTPRG, RAB14, S100A9, SBSN, SERPIND1, SIX5, SLC2A1, SLC2A2, SPN, STARD9, STAU1, TF, TFRC, TLN1, TUBA4A, TUBB1, VCL, VWA5A, WDR75

Column: TCA-16-e15517-s005.xlsx-Regulated_list-Gene_name
Genes (43): A2M, ATP1A1, ATRN, BCHE, C4A, C8B, CFI, CLTC, COL6A1, COPB1, DYNC1H1, ERCC6L, FBN1, FCN3, FGL1, GGT1, GPLD1, GPX3, H4C1, HBD, HSPA2, ITGA2, LAMA1, LMO7, LRP1, MUC5B, PLA2G7, PTPRB, PTPRG, RAB14, SERPIND1, SIX5, SLC2A1, SLC2A2, STARD9, STAU1, TFRC, TLN1, TUBA4A, TUBB1, VCL, WDR75, ZNF827

Column: TCA-16-e15517-s001.xlsx-all_Pathway2Protein-Gene_name
Genes (24): ATP1A1, C4A, C8B, CFI, CLTC, COL6A1, FADD, FN1, H4C1, HSPA2, KRT10, KRT9, LAMA1, LRP1, MUC5B, S100A9, SLC2A1, SLC2A2, TF, TFRC, TLN1, TUBA4A, TUBB1, VCL

Column: TCA-16-e15517-s002.xlsx-all_Domain2Protein-Gene_name
Genes (17): A2M, ABI3BP, BCAM, C4A, CD5L, CFI, COL6A1, FBN1, FN1, ITGA2, LGALS3BP, LRP1, PTPRB, PTPRG, TUBA4A, TUBB1, VWA5A

Column: TCA-16-e15517-s009.xlsx-Protein_Result-Gene_name
Genes (16): CD5L, CFI, CLTC, FCN3, FN1, GPLD1, HBD, KRT1, KRT10, KRT2, KRT9, LGALS3BP, LRP1, SERPIND1, TF, TFRC
